Gene lists read by software from the paper's tables and supplementary files (Rummagene). Names were converted to human gene symbols, whatever the organism studied; row order is not kept.

Genes (541): CHMP4B SRP68 PDLIM5 ATXN2 RPS13 TIAL1 DDX5 SCFD1 GNPDA1 NCOA6 PSMC4 RBMXL1 MCRIP1 RANBP9 YWHAE ARF1 GOLIM4 KHDRBS1 HNRNPK PHC1 RPL10A EIF4G1 MED23 MATR3 EIF3F CBX4 PA2G4 RBMX OTUB1 FYTTD1 RPF2 DNAJA2 DCAF1 F8A1 AP1M1 ACTR3 DPY30 MED13L PYCR3 FDPS MRPS35 PDE5A RAB5C SAFB GAR1 GALK1 RBMS1 PFAS ADAR PGM1 EIF3B FXR1 AARS1 SS18L1 PPM1G DCTN5 DSC1 CYRIB FTSJ3 RPS3 ELAVL3 ACTR1A EIF4A1 UTS2 ERP44 SIK3 PUM1 MCM2 NUTF2 TNRC6B HSPD1 HNRNPU PTCD3 PSPH TRIM3 TUBA4A HNRNPD NAA15 PPID RSRC2 ATP5F1B PRRC2C PBRM1 AKR1B1 NCBP1 ISOC1 PSMB2 MRPS26 HNRNPH3 PPP4C DNAJA1 RPL35A SRSF10 RING1 ZCCHC8 RPL12 MTDH STAU2 DHX36 IGF2BP1 CCT3 SHMT1 LSM12 SEC22B CCT7 RAB11FIP2 MED6 DDX17 UBAP2L COPA TRA2B RPL7A CAP1 RNPEP RAI1 PRPS1 ELAVL1 ASPSCR1 PAFAH1B1 RP9 KHSRP DCPS SETD2 ELAVL2 KMT2C FXR2 TDRD3 CCT8 DDX6 TCF20 RRP15 HSPA4 RBM45 ING3 CDH13 UBR5 ADAMTS3 TRA2A HOOK1 PPP1R7 RCC2 PABPN1 DDX3X GMPS HNRNPA0 CLUH RPS9 HNRNPA1 MINK1 PSMA6 FOXP1 DARS1 RPL6 EIF3L CUL9 PPP2R2A TFIP11 ZNF326 PREP SS18 GTF3C5 PABPC4 CWC15 BICRA RAB11B CSDE1 RSL1D1 CAPRIN1 RTL1 NOL10 PRPF19 PLCG2 ATE1 ILF3 MRPS34 ACTR2 METAP2 HADH PDCD11 ETF1 ALDH9A1 TAF15 SRP54 GIGYF2 OXCT1 TCP1 RCC1 AATF PRRC2B MRPS22 DHX30 PPP6C DIS3 EIF2S3 ATXN1 HNRNPC RBM8A HOXB6 MAML2 RPS2 HIP1 RPS5 HARS1 PSMD11 HNRNPUL2 MIDEAS AHCTF1 GID8 ZCCHC3 FASN PSMC5 TTN VEZF1 TPP2 DNAJC3 SUPT16H ASH2L PCGF2 PSMC2 STK4 ACO1 IPO5 MRPL57 SGPL1 AP1G1 EHD1 COPS4 AGO2 CCT5 ELAC2 ADH5 PAGR1 PSMD13 RPL19 BCLAF3 SHFL MED22 ATF7IP REPS1 SATB1 MDH1 EIF4A2 SHMT2 ATXN2L BHMT PSAT1 ASNS DDX1 MRPL41 NUSAP1 LDHA SEC23IP SARNP SRSF12 UVRAG PEG10 ARCN1 INTS9 FHIP1A PSMD12 SRSF1 ZNF853 ZFP1 SEC24C PHF12 SETDB1 MOGS AP3D1 HNRNPL RBM12B KIF1B DPF2 RUNX2 SULF2 PSMA5 KPNA4 IMP4 GATAD1 PHC2 NHP2 AP2A2 FMR1 EEF1B2 FUBP3 SEC24D PPP1R13B SPATS2L CASC3 APEX1 YBX3 RAN DDX31 RANBP1 PRDM10 MPHOSPH10 RACK1 HNRNPDL VARS1 SRSF7 STRAP MEX3A YWHAH KPNB1 SMARCD3 SRSF2 FRMPD3 HNRNPAB PRPSAP1 NKRF ACTL6B SREK1 NACA COPZ1 PSMA3 DPF3 HIC2 IPO7 ITPA TSC22D1 IQGAP1 NCOR1 HTT VPS29 PRPF38B TLN1 PGD POLG ALDOC DNM1L ELAVL4 AR PABPC1 IGF2BP3 DHX9 FAM120C ACTL6A DDB1 USP32 SAMHD1 NOP2 AP1B1 MED29 WDR5 RAB14 GJA1 RPS27 COPG1 NASP DAZAP1 JAZF1 G3BP2 RPS12 R3HDM2 PARK7 TOPORS TRIM33 HDAC4 SMC3 MED8 USP7 NUP35 KHDRBS3 CCT2 HNRNPR BAALC PIK3C2A TRIM11 XTBD1 SMC1A GLG1 CDC40 ADSS2 MESD MOV10 DPP3 MCM5 NFAT5 CTR9 SRM YTHDC1 PSMC6 YLPM1 SPON1 EXOSC4 PGLS GTF3C1 MTAP ARID1A CWC25 CDK1 MTCL3 NPEPPS PSMD3 API5 PSMC1 PSMA1 MAP1LC3B LARP7 RPLP0 UBA2 PSMD14 NRBP1 ENO2 ZNF346 LTA4H MN1 RUVBL1 HNRNPA3 TOP2B TECPR1 LARP1 FHL1 FAM120A MED14 ATN1 WBP11 PSME1 NUP205 RUVBL2 NUFIP2 EIF5A CDKN2AIP ENO3 MCM6 COPS3 PSMD7 G3BP1 COPE NAPA MACROH2A1 NECAP1 TBL1XR1 SYNCRIP MED20 SAFB2 PSMD2 RRP1 CORO1A SREBF2 EIF3H CCAR2 MED15 GADD45GIP1 IDE SRRT SLTM PRRC2A BRF1 FLII MRPS18B VPS72 LARP4B RPL5 EIF2B4 IGF2BP2 RALY TPM2 MED24 EP400 PPP2CA FKBP4 BPNT1 ZFHX3 FARSB EMSY EIF4E2 PHLDA1 IDH1 CIZ1 RAB13 PDIA3 PRDX1 DHX8 QRICH1 SF3B2 IDH2 RAB2A RPIA SNX9 GMPPA IGLL5 SND1 AP2S1 XPO7 SRGAP1 DHX15 HSP90AB1 USP10 UBE2M OAT MRPS7 QDPR MORF4L2 TKT ELOC ETV6 CREBBP XRN2 MEAF6 GRWD1 SRPK1 GYS1 GLUD1 IGFBP3 PPAN PUS7 RASSF4 PTBP1 DDX46 ASPH SRSF9 BUB3 ZFR ALDH3A2 NKTR ZNF385A MCRIP2 EIF2AK2 SP3 PSME3 EIF4A3 UPF1 GPS1 TAGLN2 RBM6 SNRPD1 EEF1A1 DHX29 RUNDC3A SMARCA5 CCT4 HUWE1 HNRNPA2B1 SMARCD1 TNRC6A SYT11 PDCD6IP EIF4E RAPGEF2 MAGOHB NCOA5
Column: supplementary_data_1_ddac304.xlsx-HTT_IP_Control_striatal_neurons-Unnamed_7; supplementary_data_1_ddac304.xlsx-HTT_IP_HD1-striatal_neurons-Protein; supplementary_data_1_ddac304.xlsx-HTT_IP_HD2-striatal_neurons-Protein; supplementary_data_2_ddac304.xlsx-PolyQ_IP_HD1-striatal_neurons-Unnamed_7; supplementary_data_2_ddac304.xlsx-PolyQ_IP_HD2-striatal_neurons-Gene_name; and 2 more
Caption: we compared protein abundance in HTT-antibody pulldowns with control GFP-antibody pulldowns (Fig. 1B–D and **Supplementary Material, Data S1**)  Click here for additional data file

Genes (27): SETDB1 SRGAP1 PABPC1 ATF7IP HNRNPAB RAB11FIP2 NCOA5 TRA2B ZNF326 ELAVL3 RBMX KHDRBS1 RPS9 STK4 UPF1 ELAVL1 YLPM1 HTT DHX15 CAP1 F8A1 G3BP2 G3BP1 RBMXL1 NUP205 SAFB2 SAFB
Column: supplementary_data_1_ddac304.xlsx-Common_HTT_IP_Control_HD1_HD2-Gene_names
Caption: we compared protein abundance in HTT-antibody pulldowns with control GFP-antibody pulldowns (Fig. 1B–D and **Supplementary Material, Data S1**)  Click here for additional data file

Paper: PMC10355105
